Paper: PMC11663317
Gene lists read by software from the paper's tables and supplementary files (Rummagene). Names were converted to human gene symbols, whatever the organism studied; row order is not kept.

Column: 13024_2024_790_MOESM1_ESM.xlsx-Table_1_Blood_WT_Methylation-Sample; 13024_2024_790_MOESM1_ESM.xlsx-Table_2_Blood_Exp_Methylation-Sample; 13024_2024_790_MOESM1_ESM.xlsx-Table_3_Blood_Exp_Length-Sample; 13024_2024_790_MOESM1_ESM.xlsx-Table_4_Blood_Exp_Purity-Sample
Genes (15): PSMD1 RPS25 RPS17 RPS24 RPS18 RPS15 RPS26 RPS5 RPS23 RPS27 RPS13 RPS20 RPS16 RPS19 RPS21
